Gene lists read by software from the paper's tables and supplementary files (Rummagene). Names were converted to human gene symbols, whatever the organism studied; row order is not kept.

Genes (8): SMAD1, SMAD2, SMAD3, SMAD4, SMAD6, SMAD9, TGFB1, TGFBR1
Column: DataSheet4.xlsx-Sheet1-Unnamed_1; DataSheet4.xlsx-Sheet2-group

Genes (8): GAPDH, SMAD2, SMAD3, SMAD4, SMAD6, SMAD9, TGFB1, TGFBR1
Column: DataSheet9.xlsx-Result-Assay

Paper: PMC12541422
